Paper: PMC12346849
Gene lists read by software from the paper's tables and supplementary files (Rummagene). Names were converted to human gene symbols, whatever the organism studied; row order is not kept.

Column: ijms-26-07042.nxml-Table_1-Resistance_Level
Genes (5): HR MAP3K14 MTR NR3C2 STS
